Paper: PMC5351039
Source: Rummagene, which extracts columns of genes from supplementary tables. Genes are given as human symbols even where the study used another organism, and not in the table's order.

Column: ol-13-02-0629.nxml--DEG
Caption: degree of connectivity in the PPI network, these included AKT1, EP300, CALM2 and PIK3R1 (**Table V**)  DEGs in the top 10% of nodes with a high connectivity degree in the PPIAKT1EP300CALM2PIK3R1ATN1PRKCZSNRPD1EEF2MSH6ERBB2RBBP7GNB2L1TLR9RRM1BTKSLC2A4TFIP11GRPDYNLT3ADRA1DNASPARHGEF7TXNL4ATXNGRB10
Genes (25): ADRA1D AKT1 ARHGEF7 ATN1 BTK CALM2 DYNLT3 EEF2 EP300 ERBB2 GRB10 GRP MSH6 NASP PIK3R1 PRKCZ RACK1 RBBP7 RRM1 SLC2A4 SNRPD1 TFIP11 TLR9 TXN TXNL4A
